Paper: PMC11901064
Gene lists read by software from the paper's tables and supplementary files (Rummagene). Names were converted to human gene symbols, whatever the organism studied; row order is not kept.

Column: ijms-26-01933.nxml-Table_1-Unnamed_0
Genes (11): SOX2 NANOG DSPP POU5F1 DMP1 TP53 RUNX2 RBL1 KLF4 CDKN2A GAPDH
